Paper: PMC10290702 (part 1 of 4)
Source: Rummagene, which extracts columns of genes from supplementary tables. Genes are given as human symbols even where the study used another organism, and not in the table's order.

Column: 41467_2023_39420_MOESM6_ESM.xlsx-DEG_oRG-preferredName
Caption: Using 3.5 mo cell-type-specific DEGs, we performed gene set enrichment analysis (GSEA, ToppGene**4**)  Supplementary Data 4
Genes (280): EIF1 CCDC59 PPA1 GCSH IKBIP RIT1 PCSK1N SFRP1 SMIM19 GID8 ZNF292 ZFAND6 EIF5 EEF2 PNRC1 ITM2B TRIM24 MZT2A SRGAP3 ARID4B MAGOH PALLD PTPRA MID1 RABAC1 FOXG1 SRSF5 DDX5 HINT1 GPX3 CCN1 BTG1 SRP19 PSMC1 GPM6B SRSF2 NDFIP1 CNBP ACSL3 JPT1 RSL24D1 VCAM1 ADH5 NKAIN4 IRX5 SCG3 TTYH1 MOXD1 AKIRIN1 SACS BEX2 PPP1R15A SLC1A2 TMSB10 RLF CXXC5 ZNF138 PTPRZ1 LHFPL6 EMX2 PHYHIPL DCLK2 OTX1 HADHA SEC11C HNRNPA0 COBL PLP1 MGAT4C PYURF BTBD17 TNFRSF10B TUBB2A SMNDC1 SEC61B HMGCS1 FZD8 ZC3H12C BCAN ESF1 CELF2 PBX3 BBC3 PHLDA3 NAP1L1 MTDH IDH1 EGLN1 KCNG1 BOD1 KHDRBS1 PSMD11 SPCS1 IER2 MAP1B DEK HYAL2 HNRNPM DOK5 SLC30A1 SRSF3 AKAP8L SRSF11 TMEM167B TCEAL4 MDM2 RFX4 RBBP6 SIPA1L2 SPECC1 YTHDF2 NICOL1 SFPQ AGO3 NKAIN3 CALM1 CCT6A RRAGC ENHO CSPG5 PITHD1 FAT3 ZMAT3 ZFAND5 CHL1 CRISPLD1 LHX2 QKI GLCCI1 PRCP PLPP3 ATP6V0A1 TXNRD1 DBI NFE2L2 AP2S1 CENPV SHROOM3 ZFHX4 HNRNPC SRRT PCDHGB6 C12orf57 HES4 SON AHDC1 LY6H JAG1 CLU NPM1 BEX1 DGUOK CCND2 PRXL2A PHIP PAG1 SDC3 NSMCE3 IP6K1 CD99 SAP18 ETV1 TM7SF2 EFNB2 SELENOW S100A16 NTRK2 TJP1 CPSF6 IGFBP2 PSMB1 SYNE2 DIS3 METRN SMOC1 TOR1AIP2 FAF2 COL4A6 ZFP36L1 UBE2D3 ENAH RRM2B FBXL15 EMC6 CCNG1 SOX3 TFPI CD81 PPP1R12A RBM3 TXNIP NOS1AP FIBP ARL6IP5 BOC RAMAC FTL ALKBH5 ANKRD11 NACA NAV1 LIPG IER5 KLHDC8A SSR2 PDCD7 C9orf72 NR2F1 DRAXIN NES TBC1D1 PTGFRN GPATCH8 SPTBN1 MZT2B CDKN1A DDX6 JAM3 TNC ARX PHLDA1 AKAP12 CNOT7 FABP7 KTN1 TCIM GLI3 ABHD14A MED4 SLC1A3 AGTRAP ALDH6A1 TOMM20 USP46 AMER2 DYNLL1 GADD45A NRXN1 SF3A3 TRIAP1 NEDD4L TRIR H1-4 KPNA3 PSMD7 PPP1R10 ATP5F1B PSMA7 FAM181B BPTF MEIS2 DDT CUL3 KRR1 KMT2C AHCYL1 PCDH9 WLS MAFG WAC DACH1 CAMLG SSR3 GRIPAP1 MSMO1 LIMCH1 GUK1 BASP1 MDM4 PJA2 SPARCL1 HECTD2 PSMA3 POLR2B ZBTB20 SPATA6 CDC42EP3 BTG3 CST3 NPAS3

Column: 41467_2023_39420_MOESM6_ESM.xlsx-DEG_astroglia-preferredName
Caption: Using 3.5 mo cell-type-specific DEGs, we performed gene set enrichment analysis (GSEA, ToppGene**4**)  Supplementary Data 4
Genes (368): NTRK2 EPHB2 PIR H3-3B HSDL2 NRCAM ATP1B2 MARCKS TRIP11 CLU SETBP1 TNRC18 LGR4 FRA10AC1 CA14 CST3 HACD3 TRIM8 ADAR FGFR3 SF3B6 SKA2 ZNF675 GNAI2 GNG5 URI1 UBXN4 HSPD1 PMF1 BBC3 RGMA NASP CHORDC1 TMA7 CCPG1 PBXIP1 NOTCH1 TIMP3 NARS1 SOX21 ATP2B4 TRIM9 NES JUND TCEA1 IPO5 DPH5 CLIC4 CSNK2B CFAP276 WDR82 SON LRP2 CHCHD5 MYO10 ITGB8 ZFP36L2 HSP90B1 IFI6 LIMCH1 NCAN PPID TCERG1 SF1 PPP1R15A BRD7 PTK2 MORN2 LARS1 UBC DTX4 VGLL4 KLHDC8A ENO1 TSPAN18 TRAPPC2L TUBB2B TRMT11 CNN3 TUBB2A FTL SRSF2 CACYBP TAMM41 PPDPF PCDH17 POU3F3 EPHB1 MFGE8 SPON1 KPNA4 IRX2 RPL15 CFDP1 UVRAG GOLGA4 SCD DCP2 TSPAN5 STK39 IARS1 NCOR1 ZBTB43 MOSPD2 MCL1 CWF19L2 CEBPZ CCNL1 SYT11 LRIG1 VPS13C PLXNB2 FKBP4 NUDT3 CDC37 ADGRG1 NEDD9 NFIA PIN4 PER1 MNAT1 GTF2I NCBP3 ACO2 PPA1 RTN4 CALM1 PSMB1 NPAS3 SLC1A3 CFL1 CELF2 SALL1 MAP2 TUT4 JUN PSIP1 HERC4 PLD3 HNRNPA2B1 PHPT1 MYL6 KLF6 BTG2 TMSB4X EIF5B MXD4 SPTAN1 ZFC3H1 LYPLAL1 H1-10 DAG1 TUBA1A AUTS2 SUGT1 H3-3A CXCR4 PTGDS PTGES3 USP22 KCNN3 SOX2 ACOT13 PGK1 GPATCH11 PHYHIPL C11orf96 KHSRP DYNC1H1 PBX1 INTS10 BRI3 SEC62 YWHAZ ZMAT3 SOD1 SRSF3 STAT3 AKAP9 DNAJB4 ST13 HAX1 SOX9 ZFP36L1 ARID1A TP53INP1 FABP7 IRS2 IRX5 DNAJA1 ATRX CNTFR PAPOLA NUCB2 PREPL RNPC3 IER2 EPHB3 TSSC4 PHF20 CD63 WASF2 CREB5 KRTCAP2 PRMT2 APLP2 ZNF428 PPIA SLC4A1AP NRXN2 PRDX4 MDH1 NCAM1 FXR1 LUC7L3 TUBB TTYH3 SRSF5 INTU RBMX2 EGR1 HSPA8 TAF1D MLC1 TMSB10 PTCH1 SRP68 HSP90AB1 TPI1 DDIT4 SPOCK2 PTP4A1 RSRP1 LUC7L HNRNPD PCBP2 DBI MIDN IARS2 ARL4C PFDN5 ERH KCND3 HES5 LRP1 FAT1 ESF1 ACTN4 TSPAN7 PSAT1 QKI TMED5 AKT3 SRP9 LRRN3 UBE2D1 FOS ARF5 SUMO2 EIF4E2 CADM1 HNRNPA0 METRN EIF3H DCTN6 HNRNPK ANKRD36C HMGB1 EIF2S2 NUTF2 FJX1 CERT1 GOLGA8A WIPF2 H2AX PLEKHO1 TTC1 MEX3A OAZ1 SELENOH VBP1 KIAA1191 YARS1 MAP9 BEX4 STOX2 TCF4 FAM171A2 SKIC3 ZCCHC7 CA12 CCT7 TSC22D2 RBX1 HSPE1 ZRANB2 HLTF BCAN XPOT CKB ZBED8L GPM6A ID4 SQSTM1 CCDC174 SUDS3 MEST CHCHD2 HES4 ZBTB18 SF3B1 RBM3 BBLN PIBF1 PHLDA3 P4HA1 PLCG2 FAM107A IFRD1 H4C3 FAM50A CCT8 ATXN7L3B ATP6V1G1 PHF6 HSPB1 FAF2 ABAT MFAP1 METAP2 BUD31 CPEB4 UCHL1 EMD PGAM1 FER TTC3 PSMA7 SPARC NR2F1 BNIP3 FGFBP3 AGRN NR2F2 NCALD RCN1 NFIB LAMTOR4 CIRBP TMEM38B CCN1 SCAND1 TMOD2 CELSR2 CLSTN1 MSL3 FOXB1 CRYAB DDB1 KTN1 SLC43A2 WDR6 PSAP HSPH1 LIX1 FZD3 PTMS R3HDM2

Column: 41467_2023_39420_MOESM6_ESM.xlsx-DEG_IPC3-preferredName
Caption: Using 3.5 mo cell-type-specific DEGs, we performed gene set enrichment analysis (GSEA, ToppGene**4**)  Supplementary Data 4
Genes (192): PHC2 EEF1A2 NEFM CCNG1 ABRACL POU3F3 SOBP PTP4A2 HSPA8 FOXO6 EIF3F SEZ6 MTF2 INA MEX3A KIF26B CSRP2 SPEN WAC BEX2 DHRS7 DISP3 EIF3L AKAP6 NRCAM HMGA1 EMX2 EZR CCDC112 PHF6 YTHDF2 DAAM1 NDFIP1 SH3GLB1 SSR2 NME3 FAAP20 MORF4L1 TUBB ADGRB2 SRRT NOVA1 ACTL6B CCSAP LRRC7 RUFY3 CXXC5 HPF1 RCN2 IER5L NOP53 LBH NEFL DST CPE CELF2 SEC62 EIF3H SRGAP3 SUPV3L1 PRKAR2B PLEKHO1 FJX1 ZFAND6 UXT UBA52 YWHAE PLK2 SNRPE CALM1 CHD7 NACA HMGN2 ZNF462 NR2F2 HLTF HNRNPA2B1 H1-4 TSPAN13 KCNQ3 ARID1A ARF1 HMGB1 RTN1 MN1 FOXG1 CSDE1 CCND2 RLF KHDRBS1 PITHD1 EIF4EBP1 ATAD1 SF3B4 ADRA2A ZNF292 MEIS2 ENAH BUD31 SFRP1 MAP1A BCLAF1 FABP7 TERF2IP SEMA6A HES6 PLXNA2 XRCC6 NHLH1 NRXN1 BOD1L1 PTMA GDI1 EBF3 TXNIP GRIA4 RBBP6 FEZ1 EPHA3 DDX5 FADS1 PCSK1N SCG3 MAP6 SELENOW SOX11 CCDC136 TSTD1 EML1 WNK3 GAP43 PPP1R1A EFNB2 LMO4 TSPO PKIA HNRNPC PHLDA3 POGZ RERE ITGB1 ROBO3 PBX3 IRX5 CD24 OAZ1 EIF1 CDC42 RND3 SLC38A1 PSIP1 TOX3 NNAT GADD45GIP1 MYDGF ITSN1 SRSF7 PPM1G YWHAB NSG1 TCF25 BZW1 TAGLN3 SPCS2 SRSF3 ERC1 RASGRP1 ARID4B NEUROD6 CDC42EP3 OSER1 SLC38A2 PCDHB2 KTN1 ANKS1B THSD7A FTH1 RACK1 PPP1R15A NREP EXOSC6 ATP6V0E2 ZNF281 RGMB SLA VEGFA MAP1LC3A NRN1 YY1 MAPK10 PCBP2 TACC2

Column: 41467_2023_39420_MOESM6_ESM.xlsx-DEG_CN3-preferredName
Caption: Using 3.5 mo cell-type-specific DEGs, we performed gene set enrichment analysis (GSEA, ToppGene**4**)  Supplementary Data 4
Genes (247): PPM1G CSRP2 RERE VAMP2 JPT1 RPAP2 AKR1A1 RBM39 EFNB2 CHL1 CHGA NDFIP1 ZNF766 TMF1 SRP14 NSG1 HMGB3 CLSTN1 PCSK1N KIFAP3 KRR1 GAP43 PRDX2 CALM1 AASDHPPT HMGB1 TALDO1 TBCA POP7 TUBB2A SKP1 CTXN1 BZW1 DACH1 DUT FNBP1L PIN1 HNRNPF TMSB4X ZNF331 SFPQ A1BG ARHGDIA FOXK2 ZNF281 HNRNPH3 SMG1 RFK NOVA1 EIF3F SEC62 PCDH9 ACTB CNBP PSMD6 FTL EIF3E YWHAG RALYL HSPA9 RSL1D1 NEGR1 CBX4 RAC3 CD200 CAMK2N2 ARLN NRCAM YWHAQ IRX3 YWHAE NDN SPTBN1 ATXN10 BCLAF1 RUFY3 STMN2 DIS3 NAP1L5 UBA52 PCBP1 LAMTOR5 MORF4L2 EBP DYNC1I2 PHACTR4 RSL24D1 NAP1L4 PAK3 FTH1 TRIB2 THUMPD1 SF3A2 MATCAP1 PTPRA KIF5C RESF1 RTN1 NREP VIM MYL6 MEAF6 CDC42BPA FBXO9 HNRNPM SF3B6 EBF3 DNM3 SNRPA1 NLRP1 ARIH1 KIF1B HNRNPU TULP4 RNGTT MACROH2A2 SPTY2D1 CBX5 NAP1L1 EEF1A2 BOD1L1 EIF1 DDX5 NICOL1 EIF4A3 SAMD1 MAP6 RBBP6 SQLE PTMA THSD7A ZNF721 SELENOW CCND2 CASK LRRFIP1 CACNA2D1 YWHAB ATP6V0B DNTTIP2 TMOD2 PDAP1 EIF3L CHERP DCBLD2 ATP6V1G1 EIF4A1 RCN2 AP2M1 C11orf96 INSIG1 PSMD14 INA STMN1 ACTL6B ACBD3 MAPT HNRNPA2B1 MAPRE3 NNAT GDAP1 EIF4G2 PKIA TPT1 DPYSL5 MEIS2 ATL2 MAPK9 H3-3A NEFL ARID4B MPHOSPH10 SCD DRAXIN SPCS2 MARCKSL1 EIF3D SCOC REX1BD GET1 CHD5 MALSU1 AKAP8L CHD2 GAPDH SBNO1 APP SRP9 YRDC IDI1 CAMLG PRKAR2B USP11 BEX2 EIF4EBP1 PNRC1 RLF CCNB1IP1 SRSF5 HNRNPC CXADR RACK1 TCEAL4 HINT3 CNIH2 MLLT11 ZNF428 ZMYM4 EIF4B CAMK2B NOP53 NACA CELF4 SYT11 TRIM28 EIF3H PEG10 HMGB2 DDX6 ERC1 ATP6V0E2 HNRNPA3 HIPK2 HLTF NSF KLHL23 CELF2 UBTF SEC11C PGLS FDFT1 WSB1 SYF2 ZMYND11 R3HDM2 CMPK1 NRXN1 BASP1 MRFAP1 PRCC HERC2 FOXG1 DNAJA1 HINT1 ACTG1 PBX3 TRMT112

Column: 41467_2023_39420_MOESM6_ESM.xlsx-DEG_CN4-preferredName
Caption: Using 3.5 mo cell-type-specific DEGs, we performed gene set enrichment analysis (GSEA, ToppGene**4**)  Supplementary Data 4
Genes (204): TXNDC12 SLC38A1 ZNF708 MACO1 FOXO6 NICOL1 YBX1 EPB41L4A DISP2 PLCG2 RLF RBSN UBN1 ID2 UBE2S TRMT6 NFIX ELOB PITHD1 CCDC85B SF3B2 SRSF3 YRDC PCDHB2 TOMM20 CD24 HNRNPC CACNA1A ZBTB18 EIF5 RPL12 PGAP1 AFDN MDM4 LRRC7 NUCLEOLIN SLC25A6 ZNF281 BLOC1S1 DHCR24 DDX5 PDIK1L FRMD4B PIK3R1 SLC44A1 CMPK1 OSBPL8 NR4A2 CALM1 DYNC1I1 NEUROD2 RSL1D1 AAK1 UBE2H SPEN SRRT ITM2B RPS6KB1 SEC11C TMEM50A SKP1 MTMR4 HIVEP3 RUSC1 EML1 ARID4B SSBP3 FTH1 EIF3F GAREM1 SRGAP3 SSTR2 FSTL5 H1-4 PCDHGB7 POGZ NDUFA11 RPRM SOX15 FAM181B MVD NDUFB2 TCERG1 LMAN1 FDFT1 CNTNAP2 PAK1IP1 KLHL23 ARRDC3 DAAM1 SCD AKR1A1 UFC1 VSNL1 CPE PRCC HDGF ADPRS TUBA1A ZNF506 SREBF2 ELAVL3 COX6C KRTCAP2 DSTN CCT7 RPL5 CSDE1 TXNIP RDX ATOX1 SLC8A1 CEP170 DIXDC1 GMEB1 FDPS PTP4A2 CDKL5 TCEAL7 CSMD2 PSMD8 JPT1 GOSR1 FIBP ACAT2 SYT13 BTF3L4 PSMC2 COXFA4 RERE TAGLN3 PPDPF DHCR7 CAMK2G ASH1L ATP5PF MAPK10 HSPA9 NDUFAF8 EMX2 DNTTIP2 GPRIN3 PCSK1N CAMK2D GNAS SLC1A2 TMEM74 LCOR PPIB YTHDF2 SF3A3 MAP1LC3A GNAI3 SRSF10 UBTF PLK2 MAGOH MYL6 PABPN1 C1orf216 SLA SRSF4 H3-3A COX7A2 NRP2 UPF3A C17orf58 STX6 FASN BCHE TSTD1 TBCA MARK2 RPS2 BEX2 IER5 SYNE2 TPM1 FMN2 DCC CHLSN ZNHIT6 MEF2C PKIA NSD1 LUC7L3 SNRPD1 RPL11 ZNF428 LPCAT4 CHST15 ADRA2A USP14 ODC1 YWHAB SSBP2 SERBP1 PPP2R5E SYT11 VCP GABBR2 FEM1A ENAH NOVA1

Column: 41467_2023_39420_MOESM6_ESM.xlsx-DEG_IN2-preferredName
Caption: Using 3.5 mo cell-type-specific DEGs, we performed gene set enrichment analysis (GSEA, ToppGene**4**)  Supplementary Data 4
Genes (1358): TXNDC16 SAFB TAB2 ZNF253 UROD RAB3A LRIG2 TMEM121B UBR4 SLC1A2 CUL3 ZNF35 GIT2 UTP11 HNRNPA1 DTX3 BASP1 ZMYM4 LSAMP PLPPR2 NTRK2 CCNB1IP1 NPDC1 DNAJC19 CNBP ZBTB8A RALYL HECW1 NACAD KDM5A CEP83 ABL2 SRSF10 TTC14 CALM3 CRYAB SYNC ZFP37 HDAC2 ADGRL3 DUSP8 RNF180 PARP1 ZNF292 KHSRP THYN1 LYPLAL1 HERC2 LSM4 XKR6 HERC1 YEATS2 BEX5 YKT6 DDX5 INSM1 CEPT1 BZW2 PAG1 SLTM TIMM9 CCND2 ANKLE2 ACTG1 CBX4 MEF2C PCP4 EPN1 FNBP4 PRRC2C MFF LAMTOR3 C3orf70 HMGN2 ZFP14 TSPAN13 SYT4 PIANP NRBF2 C19orf53 PDCD10 TXNIP UBE2L6 SWT1 MPHOSPH8 CFAP97 ANK3 TMBIM6 FRMD4A YWHAE TLCD3B SRGAP2C KBTBD7 PPP1R2 NSF ZRANB2 CHCHD2 PUM3 HP1BP3 MAP1S MIA3 FKBP1A SRP54 TUBB COPB2 TUBA1A APC2 EIF3J CCNT1 SFSWAP MACROH2A2 SELENOS DNAJC8 NBEA ENDOG ANKRD13D MFN1 SRSF9 TRA2A PPIL4 HIPK3 POLR2H R3HDM2 EIF3A CEP295 XPOT ZBED11 IER2 TRIR RGS7BP PSMA5 MSMO1 KLF7 RRAGB ARID1B VPS35 EIF2B3 EMC10 RNF24 RPAP3 SERBP1 ARHGAP33 PELP1 TMF1 CADPS BPTF TPT1 CAMLG ADCY1 MAN1A2 GPC2 ZNHIT1 PHF14 SLC2A3 RERE OLA1 HNRNPH3 TUBB2B ZNF638 IDH3G EMC7 DCAF7 FSCN1 SESN3 AGAP3 MSL1 ARMC10 WLS TUBB4B MEX3B TRNT1 STAU1 UGGT2 FEM1A CCAR1 AGPAT1 NARS1 ATAD1 HMGCS1 PANX1 HOMER1 ATP6V1B2 LRRC4B GANAB TCAF1 IGF1R DPYSL3 CDK5RAP2 PHF6 SOX11 FEZ2 PITPNB STRN3 EP300 RER1 AKIRIN2 NBPF1 TMEM203 IWS1 NEK1 NSG2 NKAPD1 HES4 NRXN1 KHDRBS1 A1BG PCBP2 SCAND1 DCX ARID5B TUBA1B RBX1 SPEN NRXN2 MCRIP1 CTTNBP2NL GADD45G MTREX CSDE1 RBM28 YBX1 MXD1 BAG6 PRKAR2B SUPT20H CSTPP1 HNRNPC PBX3 SDC3 SEC22B RSBN1 AP2B1 PNRC2 PDIA3 SEC62 MROH8 ZBTB4 GFOD2 ARID1A ZNF248 POLR2B NAP1L4 REXO2 TSC22D1 KPNA6 CHN1 BTBD10 B3GALNT2 ETFB SF3A1 GABPB2 RNPC3 TAF4B NUCLEOLIN TAF1A CASK MOCS2 SAMD4B ATPAF1 CLSTN3 ZBTB11 KANSL1L MLXIP PTMS MAP3K13 CHCHD3 YWHAH MORF4L1 CAP1 RIF1 TMSB10 TRIM24 POLI THRA WNK2 CMPK1 ZBTB41 CAMK2N1 SUPV3L1 CCDC12 LMBR1L LZIC KLHL7 LSM3 SNX4 CEP15 PDXDC1 TFAP2B PFDN5 AMH TUFM CAMTA1 TNPO2 RAN RTF1 YLPM1 SYT11 SLC39A3 RDX KRT10 HMGN1 ZBED3 ITPRID2 MED6 PTK2 FJX1 NHLH2 ANKRD17 EXOC6B IER5L LRRC4C ASAH1 MBOAT2 UNC13A GPI MVB12B ARIH1 RND3 BCLAF1 SENP5 DCP1A ADGRB3 CELF3 NRCAM RBM39 GFOD1 RAB30 PLCG2 MAGEF1 GRIN2B CELF1 LARS1 TIMP2 CORO1C AKR1A1 RPF2 FNBP1L ST13 TMEM183A TNKS2 ZNF331 LAMTOR4 HPF1 ARL4C RP9 VGF PPWD1 CREBBP ORC3 PRRC2B SSR3 ID2 RRP15 NOVA2 RAP1GDS1 MEAF6 IP6K1 RNF150 KLF12 MLLT11 NRXN3 LY6H JOSD1 EDF1 DYNLRB1 BCL2L11 BRD8 TRIM8 PCSK1N RHOB HNRNPUL2 MAFG TAX1BP1 PSMD7 CKAP5 RAP2B TP53I11 CCDC127 SRCIN1 PPDPF HES6 CELF5 SEZ6 CREG1 TNRC6C RBFOX2 CTSD PKN2 PREPL EIF3F YARS1 ATF4 RNF214 CELF2 HS6ST3 DDX50 STMN4 PDIA6 BMERB1 COG2 IRF2BPL WDR41 PTPRD PEG10 USP33 RIPOR2 DLD TAF7 HNRNPA0 SLC4A10 PNRC1 THSD7A EFNB3 HECTD2 CHORDC1 TMEM130 RAC3 DISP2 MXD4 CALR VPS13C BUD31 MTX2 MEGF8 FOXP2 PRDX3 ARHGDIA RSF1 AKAP8L SNRNP70 AFF4 HCFC1 ZDBF2 PTPRA RTRAF HIF1A EXOSC6 CLIP3 ACBD5 NTRK3 PMEPA1 DUS1L MEGF9 ZNF322 RAB3GAP1 CAMK2N2 SBK1 TMOD3 HSP90AB1 CAPN7 DAG1 KLF6 GTF2I FAM193A FOS ATP6V0E2 WDR82 UBE2V2 NLGN2 TRIM28 CCNL1 ATP6V0B PABPC4 SF3B2 EIF2S2 MAP1LC3A ENOPH1 YWHAZ PURB CANX CBX3 ATCAY TFAP2A ARL8A NOVA1 TAGLN3 SRSF1 CNIH4 KMT2A PIAS2 CDC73 PPP4R3B PIAS1 TIMM29 CAPRIN2 HLTF CCNL2 CSRNP3 FNDC3A RNF115 EPHA5 TMEM132A ERP29 TIA1 STK40 SHANK2 KRIT1 CIRBP ID4 RIOK1 GPR137C KAT6B LRRC7 CADM2 ARPC1A PNN ARL6IP5 SF3B6 ZNHIT3 NUCKS1 GSK3A RPGRIP1L NIPBL EBF1 THAP2 CCT2 THOC1 PSME2 GABRG2 ZNF669 LRRC58 KCTD2 MN1 BOD1L1 LUC7L3 SRPK1 KLHL24 THAP5 PDHA1 POU3F1 SETD7 UBE2D1 NDRG4 KTN1 ADAM23 ONECUT2 PAIP2 MUS81 ZNF618 ENPP5 BMPR2 ASF1A FAM193B NIFK RPA2 MLF2 GPBP1L1 DTNA MAP1LC3B ZNF428 CDK13 FZD3 ZBTB38 CHD2 WDR3 MACO1 ITGAE MAP1A PTP4A1 SNX3 KIFAP3 CKAP4 RFK DR1 KCNC1 ATP2C1 MED13L CEP170 PAK5 NAP1L1 IGSF3 PRKAR2A SPCS3 AP2A1 HSPH1 MRFAP1 CLSTN1 ARID4B RBBP4 DCTN5 GADD45A ATP6V1A ENC1 SETBP1 MRTFB CCT3 PCSK7 MSH2 BTG1 EPB41L1 USP24 RBM3 DNER RSBN1L TAOK1 TCERG1 DDX6 JPT1 ACTR10 UFSP2 IFNGR1 SLC22A17 LZTS3 FH SEZ6L2 GATAD1 POMGNT2 TNRC18 CEP104 HDGF ZMIZ1 RABL2B RAMAC GOLPH3 SIMC1 FAM20C EPC1 TMEM9 GNAZ WAC ATN1 GPSM1 NRBP1 ISLR2 WNK3 MTCL2 YIPF4 GNAS IRF2BP2 FYRD1 ZNF141 ZNF721 MTPN CCDC59 PHPT1 MYC PDPK1 PRDM2 UCHL1 NACA KHDC4 IFT81 SLIT1 FBXL5 POLR3C ATP2B1 TRA2B CWC15 CA8 EIF2B1 UBXN4 ARHGAP35 UBN2 LEMD3 COMMD9 DCTN6 ZMYM5 JMY PPIE BIRC2 PFKP SOCS4 TIPRL LCA5 LINGO1 FBRS SAC3D1 YY1 ARF5 FDFT1 NUDT3 ARHGDIG NOC3L FBXL16 CBX1 SOBP SELENOI PPIG NEGR1 PARP2 SPOCK1 ELAVL3 SYP MBD4 DEK KIDINS220 EEF2 GOT2 ZSWIM8 GNAO1 FABP7 GPRIN1 CYTH2 PABPN1 MSH6 PCDH17 ADSS2 PRDX5 ARRDC3 SLC66A2 ABCE1 DNAJA1 POP7 VPS51 PAXX PER1 TRPC4AP NAV1 TCEA1 TCEAL3 SRI MFHAS1 LHX1 CIC TMED4 ZNF708 TARS1 PIN4 PAFAH1B2 SNAPC3 ATP9A MORN2 EFNB2 STAM NR2F1 CCDC88A SUDS3 TIMM10B SDR39U1 CCDC66 CD24 HAPSTR1 PBX1 AK2 EZH1 HSP90AA1 GNL2 BAHCC1 SFPQ KIAA1549 CSTF3 EIF1B ATP6V1G2 GOPC MOB4 STIP1 DNAJC10 PRPF3 CADM1 SLU7 ARHGAP21 DYNLT1 TLE5 TBCC HNRNPDL ATP1B3 PABPC1 SF1 NUP160 ZNF540 CNIH2 PEA15 SMARCA5 SH3GLB1 DPP6 PRRC2A UBC POLR2K SYNRG CTNND1 ACADM CAMK2D NCAN TMED5 AP2S1 DDX18 EVI5 BCL11A H3-3B KCNH8 PPID TMEM11 IPO7 OLFM2 ORC4 TPRG1L KDM6B FER SERF2 SRSF7 TCF20 LSM10 C11orf96 SF3B5 UBA1 KLHL23 NR2F2 PRDX1 DYNLL2 PCMT1 ZNF260 PLRG1 EXOSC3 RB1CC1 DUSP1 ARF6 FRA10AC1 PSD GOSR2 NASP TUBGCP4 UBB TCP1 BTRC RSRP1 EEF1B2 SMC3 AHDC1 ABHD17B SYT1 LRRN3 ZBTB43 CSNK1E BRD2 AGRN B4GALNT4 KIN SRPRA RTCB COPS2 MZT1 LIG1 SV2A IDS ZNF706 TRAPPC3 FKBP8 MIF SLITRK4 MTMR4 NEO1 ZC3H8 NSD2 SSBP4 APLP2 DACH1 SORT1 KIAA1191 DDB1 TCEAL7 VCPIP1 PPP2R5E RTN4 FAM171B FOXO3 GLMN ZMIZ2 PMF1 OXLD1 LARP7 ENKD1 TUT4 ELOA ZNF281 WDR26 SSH2 ZNF75A KDM5B H4C3 NME1 GTF2E2 DDX39B WDR48 PRPF6 DYNC1LI1 SOX4 PTPN23 SCAF1 MAGI1 RYBP BBLN ARPC5 CADM3 TRMT13 BRK1 SMCHD1 TRIM27 POU2F1 NEFL RO60 OXCT1 IFNAR1 DCAF5 SCAMP5 MED17 MARK1 MAP1B MIDN ADGRG1 DYNC1H1 ENSA CHMP2A SPART CITED2 VIRMA TBC1D23 DLG4 TMEM41B ARPC5L RIOK3 CFL1 EPHA7 SF3B1 SIPA1L2 AGAP1 POLR1F DNAJC5 ZBTB10 INTS11 BACC1 IFRD1 AASDHPPT PPFIA1 ARLN AZIN1 PIK3R1 LHX5 CGGBP1 CDC42BPA WRAP73 TOB1 LMTK3 SLC38A2 SCAMP1 WNK1 REXO4 GDI2 PTN JUN CD46 ATXN2L PPP2R2A FCHSD2 TMEM178B MED24 TMA16 PIBF1 RBMX PAK2 BAZ2B STAM2 TENM2 CALM1 TCEAL9 NALF1 EEF1A2 CDK11B RBIS NCOR1 MFAP1 RIMKLB KPNA4 IRX2 KIF5C TNNI3 DACT3 PFDN4 ANKRD13C SRSF5 TMEM50A PIGC SEMA6D DYNLT2B TMEM160 GAP43 DRAXIN CPEB4 HEXIM1 BLTP1 TMEM245 NOP53 ATF3 ZNF181 PHLDB1 PPP1R14B PTMA ERLEC1 PJA2 UBL3 APMAP ALCAM CCDC90B KPNB1 NCS1 USP48 EIF5B WIZ SAMD8 KIAA2013 SH2D3C BTBD1 HSPA8 ZNF737 LYPD1 ZBTB20 TULP4 PPFIA3 KLHL42 NPTXR TESK1 ZFAND5 PNISR RNF169 AKT3 MIB1 KIF1B CD200 RAB6A SEMA6A BCL7A CALB1 AGPAT5 NRGN HSPD1 PMS1 TAMM41 ZNF649 UNK PGAP1 IARS2 MAPRE2 UNCX SCN3B U2SURP FXR1 JUND PEX26 KIF2A FAF1 RAB5IF USP16 ARF4 STOX2 CHD6 ANKRD11 ZSCAN26 TMA7 LRP1 TSC22D2 MARCKS ARFGAP3 APLP1 ADK NNAT RPAP2 KRR1 LRIF1 CREBRF EEF1D TCHP PDZD4 ZBTB21 TTYH3 FSD1L ZMAT2 USP22 CTR9 INAFM1 NDFIP1 ATP1A3 STX7 SCG3 SDCCAG8 KLHDC10 CKB VAMP2 BCOR TLK1 CPSF6 DCUN1D1 CNIH1 NCAM1 CACNA2D1 EIF1 THUMPD1 TRIO ING2 FIGN UBA52 SIKE1 DIPK2A NYAP1 C1GALT1 PDCD7 CHPF AGTPBP1 SYN3 SDF4 WBP11 SERINC1 EPB41 UBE2N SPAG7 MAPK8 MIDEAS NFIB MPZL1 CCDC85B MMP24 EIF4A1 SUGT1 MAP3K2 TMEM259 USP42 ZEB2 UVRAG GPATCH11 SLC39A7 ANKRD36C CDK12 POLR2I ERH RNF10 XBP1 IER5 STMN1 ZNF430 ODC1 EIF4A2 IRS2 HNRNPU CEBPZ EBF2 ANGEL2 PCDH10 CACYBP HADHA RBM4 RPE ATXN1 CZIB BSDC1 BCCIP BRD7 HBS1L TUBB2A BRSK1 LRRC8A FAT3 ACSL3 KHDRBS3 PCNX1 PDE4DIP DDX20 IPO5 DYNC1I2 POU3F3 CSNK1A1 CACNA1A HNRNPA2B1 VEGFA SNAPIN SCNM1 EIF3L DNM1 ZNF791 PSIP1 RBPJ GTPBP1 ADH5 FAHD2A LSM14A ZC3H13 PRRT2 SOX12 LPGAT1 BRD10 HIVEP2 SF3A2 ERC1 MDH1 HTATSF1 SMPD4 XKR4 DYNC2I1 NEUROD2 TRAP1 CNOT4 MKLN1 PRP4K IRGQ NRDC CCDC112 ZC3H12C AP3D1 SAMD1 SRSF3 VAV3 ZSWIM6 PIP4P1 HSBP1 STMN2 UBL5 IREB2 NECTIN1 AP3B1 TSLIG3A KIF3C ZC2HC1A PRAF2 SIAH3 SPTY2D1 ARFGEF3 CCSER2 CDC37 DUSP4 NAV3 CAPZA2 CEP68 TMOD2 SMARCC1 ZC3H7A SRSF2 FSAF1 UCHL5 NEDD4L GOLGA8A YEATS4 BACH2 MGST3 WDR77 MYO6 ENHO TTC9B KDM1A TMEM63B TPR TTLL7 ELAVL4 ZNF385D LENG8 DOCK7 TMEM192 ECH1 NTM ATF6B REX1BD SNX2 LRP6 MAP2K2 H2AC20 EPRS1 PA2G4 LTAP1 APBA2 ANKRD36 ST8SIA2 PSAT1 MEX3A KAT6A NUFIP2 HIPK2 FOXJ3 B4GALT5 TMSB4X GRINA VPS37A TRMT11 SETD3 TAF3 GTF2B EID1 UBA2 GNL1 HMGCR DCTN3 FTL ADGRL1 GNAQ ZFYVE9 RBBP6 TXNDC15 BTBD7 PCMTD1 AFF2 ZFC3H1 AIMP1 CSNK2B TRIB1 HAX1 ASPHD1 TTC1 GOLGA7 SYT7 GABARAPL2 POLR3D SRSF6 SCOC MYL6 FAAP100 FBXW11 TRIP11 PPIA ARHGEF9 SNRPD1 PHF5A MTF2 RUSC2 DNAJB4 FASN HERPUD1 PGRMC1 ANK2 MTIF3 ZNF382 CCT8 BEX3 ZNF536 CDK5R1 TRPM7 SPCS2 TSSC4 FAF2 CDKL2 ANKRD36B PCDH9 H1-2 UPF2 NICOL1 TAF12 SLBP CALD1 CHTOP SRRM1 BBC3 TUBB4A NUDC LRP3 BRIX1 EBF3 BTBD8 UBE2K FBXL2 SMARCA2 FAM219A ST7L NECAP2 SHTN1 CCDC171 CFDP1 VSTM2L PPP1R15A CDH11 BORCS7 TRIB3 IKZF4 NME7 MSI2

Column: 41467_2023_39420_MOESM6_ESM.xlsx-DEG_IN7-preferredName
Caption: Using 3.5 mo cell-type-specific DEGs, we performed gene set enrichment analysis (GSEA, ToppGene**4**)  Supplementary Data 4
Genes (961): ADNP2 KHDRBS1 SOX4 DCX TMEM131L NME1 USP7 ZNF431 CCT6A UBE2G2 PNRC1 PKIA CBX1 CHMP2A ADGRG1 SUPV3L1 SSNA1 MZT2A H2AZ1 PHGDH SSR1 TMSB4X PCIF1 GSE1 RNF4 CLTA MZT2B MLLT11 GADD45GIP1 BCAS2 H1-4 PAIP2 ANKRD17 FAM89B CNBP RASSF2 COPS3 LSM3 IER5 TMEM259 GAP43 IK RRP36 PRKX PPP1CC UBXN1 LUC7L3 SYF2 TERF1 TMED9 VSTM2A CPNE3 SF3B2 SSR2 GTF3C6 ZMYND19 TADA2B SUCO ZNF22 RPAIN ZC2HC1A ARL2BP RESF1 PEG10 SLCO5A1 CDK13 HES4 DACT1 SUB1 FBXW7 PDRG1 ZNF281 TNRC6C CCDC59 SPAG7 ANP32B BANF1 TMEM9B DDX42 STX8 UBE2D3 IMP4 TAF7 HSPA8 TAF5L SNRPF LAMTOR5 TTYH1 LZIC EEF1D YRDC RTRAF FTH1 HSP90AB1 SMC3 CHD5 TOX BBC3 BCL11B RAB2A EFNB2 CADPS TRIM28 KITLG PTBP2 PLS3 CTXN1 CYTH2 CDC123 FTL EXOSC6 VPS51 VIRMA MOB4 MDH2 PPP1R12A RBM4 PPP2R5E CTCF TMCO1 KMT5A RERE TRIR FBLN1 TMEM203 HNRNPA3 ERGIC3 RIPOR2 SH3RF3 SF3B1 SNU13 RTF1 SF3B6 BAIAP2 ZBTB8A WBP2 SPEN CDC5L EID2 CCNK TSSC4 MYL6 NCOA6 DDOST ATP6V1G1 TCERG1 TAF3 EMC3 CALB2 PXDC1 ST8SIA5 SCAF8 DHX40 ARIH2 LSM12 RRP1B KIFAP3 PLAA CACNG4 HCFC1R1 MAPK6 ILF2 IMP3 PITHD1 TIMM17A CDKN2AIP LYRM2 CNOT6 PSMA6 PFDN4 DYNLL1 CRYZL1 AIP CNOT2 NR2F1 MED8 SFRP1 HES6 UXT SIRT2 LRRC59 ASCL1 ANAPC11 EMC6 EEF1A2 KLHL35 EEF2 SOX9 BLVRA DPP8 DYNLRB1 PRCC UBE2I ARID1A PUM1 SUPT16H DRAXIN CCNG2 SNRPE CPSF7 ZNF75A GOSR1 ABCF1 CAMLG PAK1IP1 WAC TPI1 TSN PCSK1N AGFG1 TP53BP2 GSK3A LATS1 TUT4 DPYSL5 DDX18 SRSF2 ATF5 POLR2B HNRNPA2B1 SLC3A2 NOL10 SNIP1 TUBB2B SLC25A33 ATP6V0A1 DDX21 ARL6IP5 UBE2L3 EMC4 EIF1 PSMD12 SRP72 MED1 ZEB2 ERH TLE3 SF1 SRRM1 TMEM97 ARMC8 TMEM87A GNAI3 DHX9 MAP1B GADD45G UHMK1 HNRNPM CASC3 PRKAR2A BOD1 FAM32A CRCP DAG1 GTF2F1 EMC7 LPIN2 PPP1R8 PCBP2 COMMD9 PHC2 VGLL4 NSA2 OSER1 TMOD2 CFAP20 SRRM2 IGBP1 PDCD5 CKAP4 HNRNPDL GNPAT CCNY MAPKAPK2 ATP6V1G2 SEC62 EIF3D SUMO3 PSMA4 CSNK2A1 ASB8 MYDGF ACTR1A PCGF3 ELOF1 SRSF6 TOR1AIP1 TRMT6 ZCCHC10 ZCCHC17 PDZRN3 MPHOSPH10 FSCN1 MTPN PPIB SLC32A1 PPP2CA SMG1 SGTA PMF1 BUD23 NUP58 MAEA HSPA9 FAHD1 EIF3G SPPL3 TXLNG MAP1LC3A PPP4R3A LYRM4 KTI12 CAMSAP1 SOX11 FAM193B ELOA ZNF669 ID4 ZMIZ1 RNF169 TBCC WHAMM PPA1 CAB39 DLL1 FBL CSNK2A2 PTP4A2 IFT52 TMEM33 POLR2C MARCKS ZRANB1 TSPO DDRGK1 MPST FBXO28 BPTF LSM1 MTX1 PSMD11 SDE2 USP15 KIAA2013 SAP18 SNRNP200 SEC61B STRAP ZFAND2A KHSRP AUTS2 POLR2J RBPJ RNPEP TMED10 CIRBP MARK3 GTF2A2 ZNF263 MAGOH ZNF714 ZNF766 GNAI2 KIF1B PSMA7 SDHAF2 NIPBL RSL1D1 KLF13 MAN1A2 PSMD3 ING3 EIF3B STMN1 MAP3K13 SCAND1 RANBP6 VIM SOX1 BCOR DEF8 KRR1 EIF3H PSMB1 TXNIP SYNCRIP PSMA3 PLK2 LRRC47 SBDS TSG101 VAMP2 EGLN1 SNRPB SELENOW RAB14 SLIRP HNRNPH3 GAD2 POLE3 NUP160 HMGB1 UBC FKBP8 EIF2A DYNC1H1 MVD MSANTD3 NREP C1orf122 DDX6 MDM4 C11orf96 PSMD1 ACIN1 SRRT RSBN1 ATF4 MLF2 FAM133B MACO1 EIF5 NASP PMM1 EBP RAMAC NT5C3B EPC2 HPCAL1 DDX17 EIF4EBP1 ARL4C EIF4A1 PSMC1 MED17 USP14 CLPTM1 HNRNPF BSDC1 SMIM7 NICOL1 CREBBP NRXN1 ATP1B1 PHYHIPL DPYSL3 EIF6 SLC35B1 ADRM1 KARS1 NAA15 PSMD6 MTF2 EPN1 FOXG1 MAZ CTDSPL2 RANBP1 PLPP5 EIF1AX BNIP2 DNTTIP2 CHAMP1 SRSF5 POLR2F BRD9 DPYSL2 NACA RBM3 BRI3 PRPF38A PDCL3 PAIP1 PSMB7 DLX6 LSM5 ZNF721 ZNF430 PDPK1 NENF SMNDC1 CHD2 NUDT21 SKP1 CLU POMP YJU2 COPS2 DHPS TMEM11 SLC38A2 TSEN34 USP42 MDM2 JTB XPO4 UBE2M NES ARHGDIA EID1 ANKLE2 BCLAF1 ELAVL3 ROCK1 POLDIP3 JUND RSL24D1 PRMT1 CBX4 SP9 SKI FOXK2 ACBD3 CCT4 POGZ BRD10 CEMIP2 TUBB4B CCDC12 SON TM2D3 NUBP2 USP16 SF3A3 GABPB2 NNAT NAP1L1 MAGEH1 COPA ELP2 UBA52 CWC27 CELSR2 FGD4 ZFAND5 MIER1 BNIP3L MPC2 BTF3 PFDN5 PSMD14 PRRC1 SMARCD1 SNRPA1 IFI27L2 ARL8A HSF2 DBN1 TP53I11 TPRKB RSRC2 NPM1 XRCC6 PRPF40A ALKBH5 ATCAY SMARCE1 BRMS1 UBN1 SETBP1 SRSF4 SIKE1 PPP2R2D EAPP USP1 CDH2 ZNF24 CELF4 RBBP6 MEIS2 BEX1 CHCHD1 ZNF704 MAPRE1 HNRNPUL1 U2SURP RBM22 RNPS1 R3HCC1 CDC42EP4 PSMC2 SNW1 SF3B5 CSNK1E MED19 VEZF1 AKR1A1 KLHL42 BTG1 SETD2 FUNDC2 SNRPB2 TCF4 RND3 CDKN2D ELAVL1 CRACD PCBP1 PDE12 KPNA2 GON4L NECTIN1 BOD1L1 TUBA1A SAMD1 NME3 FXYD6 NKIRAS2 ARPC5L PHACTR4 TFAM NRAS ID2 POM121 TLE5 SLC25A3 PDLIM7 TMED4 MAPT PHB2 POLR1F HACD3 TMEM59 SRRD PSMD7 PLCG2 GNAS SREK1IP1 POLR1D AKAP8 ZNF581 ZNF92 SPRTN MAP2 WDR45B YBX1 ZMAT2 SF3A2 CNOT7 LUC7L2 TMX4 RNF126 MEX3B FDX1 RBM34 FAM107B SMPD4 YY1 EP300 ZRANB2 METRN PSMC5 DCTN6 TUBGCP3 KRT10 EWSR1 GLRX5 PFDN2 GOLGB1 AUP1 ZNF326 C1orf52 FBXO11 COMMD6 DLX1 CNOT8 PTCH1 POU2F1 PQBP1 CDK5R1 DNAJC2 YWHAE CCNT1 DNAJA2 SP3 EIF3E THRA RANBP2 PRRC2C YWHAQ GNAQ SFT2D1 CORO2B DCP1A DDX49 PAFAH1B2 SOX2 SLC38A1 RNASEH1 ARX TAF9 ELAVL2 TRIM24 RWDD1 PLEKHO1 RAB1A IDH3B DPM1 WDR83OS OAZ2 RHOB TMED7 C1D METTL16 NUDC RRN3 RTF2 MIDN RBM39 GLCE SBNO1 NKAPD1 TOR1AIP2 MIEN1 C9orf78 PUF60 CRYAB PTP4A1 METTL9 SYNE2 EPC1 UBE2D2 POLD2 RLF VAMP3 ZNF711 ERLEC1 BCL7B HARS1 CCT2 CWC15 FOXN3 NR2F2 FAF2 ATP1B3 COPS4 WDR82 SF3B4 ANK3 ARPC5 GTF3C4 PPP6C STAU1 ARF1 DDX1 MAP2K2 RXRA REXO1 PRRC2A RBM15B CSDE1 MOAP1 EI24 INHBB NSG1 CCND2 DNAJC11 DPH7 UBQLN1 IPO7 PSMF1 SRSF7 ZNF830 RTN4 KMT2B SYT11 PSMC3 PFDN1 CCDC88A ENOPH1 SNRPC DDHD1 BTF3L4 SSB ARL5B AKAP8L MED4 TRAM1 TMEM123 YTHDF2 EIF3L SQLE SUPT4H1 ATG4D MED6 GDAP1L1 SFSWAP ADD1 TUBB ASH1L AKIRIN2 CPSF6 MTA1 CLIP3 EEF1A1 SPSB3 NUP54 SIVA1 LPGAT1 ZBTB1 SP8 SF3A1 APC2 ZNF292 EIF3I CCNL1 DLX2 EXOSC9 NETO2 ALKBH7 PBX3 IRS2 XPO1 GMEB1 LSM14A CITED2 HMGXB4 DYNC1I2 RB1CC1 CCDC28B PPHLN1 RAB4A PSPC1 RACK1 SNRPD1 ARID4B SERF2 ENY2 LAMTOR3 PPP4R3B MED10 KCMF1 SSH2 CEP350 EIF4A3 POP7 CCT7 GAPDH MYT1 TDG FRG1 DPF1 MAP1A YTHDF1 PSMD13 GRIA2 ZFPM1 MTDH C1orf198 WAPL EIF3F GTPBP4 HNRNPC CCDC47 MYL12B KLF7 RRAGC CNTFR RAB8A YTHDF3 TMED2 GID8 EIF3M DUSP12 VPS37D TPT1 MCUB H4C3 PGP CSNK1A1 NOP10 SDHB SRSF3 GDE1 SPTY2D1 FAM171B CALM1 SMIM26 MORC3 HECTD1 UBE2H AKAP6 TRMT112 RAB7A HMGA1 RAE1 SRGAP3 CCNI CENPV ALKBH4 DDX46 POU3F3 SRP19 HNRNPA0 DIS3 HSPA13 CELF1 KIF5B ARF5 ANKS1B PDIK1L ZBTB43 ZNF414 PTN EIF2B1 MEX3A GGNBP2 PRELID1 GET3 DLX5 SZRD1 ZBTB18 TRIAP1 UBE2L6 PCDH10 YY1AP1 LMNB1 EIF4H RAB5IF PIK3R1 RAC1 OS9 WTAP HLTF DDX5 WIPI2 PWP1 MAP6 IRF2BP2 SH3BGRL3 BLOC1S2 PRH1 DDX3X DCTN2 KAT5 MFF PPP1R15A FUS ZNF3 CAMK2N1 CFL1 OTUB1 SUMO2 SNAP47 ANKRD36C UBA2 MAPK1IP1L RP9 NOP53 ELOC NEFL PRDX1 ARF6 NGDN UFC1 ANKRD11 H3-3B EIF4A2 BUD31 TSC22D2 CADM1
